Paper: PMC11946889
Source: Rummagene, which extracts columns of genes from supplementary tables. Genes are given as human symbols even where the study used another organism, and not in the table's order.

Column: 41586_2024_8508_MOESM4_ESM.xlsx-list_of_diff_genes_by_phase-Expansion
Genes (49): ABRACL, ACTB, ACTG1, ACTR3, ATP5MC3, CD27, CD74, CORO1A, COTL1, COX5A, DUT, ENO1, GAPDH, GIMAP4, GZMA, GZMK, H1-3, H2AZ1, H2AZ2, HLA-DRA, HMGB1, HMGB2, HMGN2, HNRNPA2B1, HNRNPD, HNRNPF, HSPD1, IDH2, IFI16, LDHB, LIMD2, MKI67, NAP1L1, PARK7, PCLAF, PFN1, PPIA, PSMB10, PSMB8, PSMB9, PSME2, RAN, SLC25A3, SLC25A5, STMN1, TUBA1B, TUBB, TYMS, UCP2

Column: 41586_2024_8508_MOESM4_ESM.xlsx-list_of_diff_genes_by_phase-Contraction
Genes (50): ADGRG1, ARL4C, B2M, BTG1, CCL4, CCL5, CD52, CD74, CD81, CLIC3, DDX5, DUSP1, EFHD2, EVL, FCGR3A, FGFBP2, FOS, GADD45B, GNAS, GNLY, GZMB, GZMH, H1-10, HLA-A, HLA-B, IER2, IFITM1, ITGB1, ITGB2, JUN, JUNB, JUND, KLF2, KLF6, LITAF, NKG7, PRF1, RBM38, SRGN, SSBP4, SUN2, TGFB1, TLE5, TNFAIP3, TSC22D3, TXNIP, UBALD2, UBC, ZFP36, ZFP36L2

Column: 41586_2024_8508_MOESM4_ESM.xlsx-list_of_diff_genes_by_phase-Memory
Genes (49): B2M, BTG1, BTG2, CDKN2D, CIRBP, CST7, CTSW, CXCR4, DDIT4, DDX5, EEF1A1, EEF1B2, EFHD2, EIF1, FAU, FGFBP2, FTH1, FTL, FXYD5, GNLY, GZMB, GZMH, GZMM, HLA-B, HLA-C, HLA-E, IFITM1, ITM2B, JUN, JUNB, KLF2, KLRB1, NACA, NFKBIA, NKG7, NOP53, PFDN5, PNRC1, PRSS23, S100A4, SBDS, SPOCK2, TGFB1, TOMM7, TPT1, TSC22D3, TXNIP, ZFP36, ZNF683
